Paper: PMC12436397
Gene lists read by software from the paper's tables and supplementary files (Rummagene). Names were converted to human gene symbols, whatever the organism studied; row order is not kept.

Column: Table1.docx-0-Supplementary_Table_1_Differential_genes_between_two_clusters
Genes (84): TMEM198, GJC2, C20orf204, FCRL2, C8G, SNORC, SOSTDC1, CR1, CD22, CITED1, FABP4, LCN12, PROX1, SERPINB2, B3GNT6, VGF, CDX1, IGLL1, MYH7B, DPEP3, CLCA1, PARP15, RGS13, SYP, SERPINB13, GPR87, GKN1, BAMBI, FBXO2, AXIN2, F13A1, DCLK1, ADH7, KLK13, SP5, CXCL11, FOXO6, TUBA3C, GLYATL2, GOLGA7B, IKZF3, MS4A1, SCN7A, CD38, ASPSCR1, PRR36, GKN2, FBXL16, CR2, A2ML1, DPEP1, TLX1, CSTA, TMPRSS11D, WNT11, HUNK, GAL3ST2, HCN2, ADH1B, CCNE1, NIBAN3, GBP6, HDAC11, GCG, SAXO5, TGM1, ASCL2, OGN, ADRA2C, MAL, IL24, FCRL1, CEL, LIPF, FCRL3, STAP1, CST1, CLCA2, SLC29A4, INHBB, IRAG2, NLRP7, TP63, NOTUM

Column: Table2.docx-0-Supplementary_Table_2_The_list_of_histone_acetylation_related_genes; Table2.docx-0-Supplementary_Table_2_The_list_of_histone_acetylation_related_genes_2
Genes (40): SIRT3, HDAC6, CIITA, HDAC4, CLOCK, KAT2A, HDAC1, KAT7, KAT8, SIRT2, HDAC11, HDAC10, KAT6A, KAT2B, SIRT6, KAT6B, BRD4, SIRT5, HDAC2, BRD2, KAT5, HDAC5, HAT1, OGA, HDAC9, HDAC8, BRD3, BRDT, HDAC7, SIRT1, NCOA3, SIRT7, NCOA2, HDAC3, TAF1, EP300, ATF2, CREBBP, NCOA1, SIRT4

Column: Table3.docx-0-Supplementary_Table_3_Eight-Gene_Prognostic_Model; Table3.docx-0-Supplementary_Table_3_Eight-Gene_Prognostic_Model_2
Genes (8): FABP4, AXIN2, ASCL2, F13A1, GPR87, DCLK1, GCG, HDAC11
